Paper: PMC8384196
Gene lists read by software from the paper's tables and supplementary files (Rummagene). Names were converted to human gene symbols, whatever the organism studied; row order is not kept.

Column: pone.0245361.s013.xlsx-Sheet1-T_T_Gene_Name
Caption: or ≤0.5, FDR<0.01, S4 Table. The list of the 171 DEPs is provided in **S1 Dataset**  The list of the 171 differentially expressed proteins between the AAA-high mCRP group and the AAA-low mCRP group.(XLSX)  Click here for additional data file
Genes (166): PNPLA6, KYNU, CP, PALM2AKAP2, MAP3K20, APOF, WBP11, VPS18, FCHO2, SEC11C, PHPT1, MPZ, PSAP, SEMA3B, KRT75, SERPINB5, CALML3, VSIG4, COL10A1, SPARC, PZP, RCC1, NOTCH3, CETP, FGB, RASA3, KRT85, UFM1, STK4, CHPF, EPX, APOBR, TTC38, PMP2, RPS6KA2, KRT19, NRP1, ECPAS, BACC1, POFUT1, PYM1, RARRES2, NDUFB10, MROH1, CYGB, EPB41L2, TSPAN17, PKP1, MACF1, TRIM47, ATP6V1D, NPTN, HLA-B, CFI, MICAL1, SRPRB, UAP1L1, DLD, NELFA, STXBP2, SAA1, ADISSP, GPD1, MRC1, STMN1, APEX1, SFN, GLB1, PPP1R14B, RAB11FIP3, ELMO1, TMEM167A, TRA2B, NEK9, SEC24A, WARS1, FKBP2, ACP5, FCGR3A, CORO7, FETUB, LOC102724023, SEC24D, TRAPPC5, P4HA1, SCFD1, IVL, IQGAP2, EMC7, FBP1, MAP1LC3A, GSDME, GALC, ACOT2, OAT, MANBA, GSTT2, HLA-A, GP5, FMC1, AP1S2, RIC8A, RIPK1, ECI1, MAN2C1, AP3D1, COTL1, WASF3, ABHD12, SEL1L, NMT1, G3BP2, DCLK1, MRPL38, NUDT5, EPB41L3, IFI16, NADSYN1, HAL, GALM, ALDH9A1, TREM2, ATP6V0A1, SCAMP2, GNPDA1, PLIN1, GRK2, DPYD, MYEF2, NRBP1, CBFB, ATXN10, PLAU, TRA2A, TMEM63A, SEH1L, UBQLN2, CD84, MYO18A, SERPINB3, AK4, CCN2, USP15, FCGRT, TNFRSF6B, PGAM2, EPB41, BPGM, VIPAS39, GMDS, VPS4B, CSK, FKBP15, POLR2A, CTSC, LIPA, MTREX, COL4A6, PLOD2, KCTD21, RECQL, MBP, MYO9B, AZU1, MRE11, GSK3B
